Source: Rummagene, which extracts columns of genes from supplementary tables. Genes are given as human symbols even where the study used another organism, and not in the table's order.

Genes (6): ARSA, ARSB, GALNS, GNS, IDS, SGSH
Column: ijms-23-08153.nxml--Sulfatase
Caption: PNS. Compared to other LSDs, MLD is the best-studied sulfatase deficiency for gene therapy (**Table 3**)  Vectors used for the study of sulfatase gene therapyARSAARSBGALNSGNSSGSHIDS

Paper: PMC9330403
